Paper: PMC8356190
Source: Rummagene, which extracts columns of genes from supplementary tables. Genes are given as human symbols even where the study used another organism, and not in the table's order.

Column: jitc-2021-002467supp001.xlsx-S5-Table_S5_Statistical_significace_of_TMEscore_signature_genes_in_predicting_response
Genes (43): ANTXR2, BRIP1, C14orf132, CCL4, CCL5, CD8A, CDT1, CRYAB, CXCL10, CXCL11, CXCL9, DTL, ETV7, FILIP1, GBP4, GBP5, GNLY, GZMB, HELLS, IDO1, IFNG, JAM3, KIF18A, KLRC2, MAMDC2, MCC, MCEMP1, MXRA7, PAPLN, PID1, PLEKHH2, PRICKLE2, PROS1, PSAT1, RCC1, SYNPO, TAP1, TGFB1I1, TNS1, UBD, WARS1, ZCCHC24, ZNF367

Column: jitc-2021-002467supp001.xlsx-S9-Table_S9_Mutations_associated_with_TME_relevant_signatures_in_TCGA-STAD_cohort
Genes (399): ABCA10, ABCA12, ABCA13, ABCA2, ABCB1, ABCC9, ABTB3, ACACB, ACAN, ACVR2A, ADAMTS12, ADAMTS16, ADAMTS18, ADAMTS5, ADCY8, ADGRB3, ADGRG4, ADGRV1, AFF2, AHNAK, AHNAK2, AKAP13, AKAP6, AKAP9, ALMS1, ANK1, ANK2, ANK3, ANKRD11, APC, APOB, ARFGEF2, ARHGAP5, ARID1A, ARID1B, ARID2, ASCC3, ASH1L, ASPM, ASTN2, ASXL3, ATM, ATP10A, BCOR, BCORL1, BIRC6, BLTP1, BRCA2, BRWD1, BSN, CACNA1C, CACNA1D, CACNA1E, CACNA1H, CACNA2D3, CARD11, CDH1, CDH10, CDH11, CDH12, CDH23, CDH8, CDH9, CELSR1, CELSR2, CELSR3, CENPF, CHD4, CHD5, CHD6, CHD7, CHD9, CIC, CMYA5, CNTLN, CNTN4, CNTN6, CNTNAP2, CNTNAP5, COL11A1, COL12A1, COL22A1, COL5A1, COL6A3, COL6A6, COL7A1, CPAMD8, CPLANE1, CREBBP, CSMD1, CSMD2, CSMD3, CTNNB1, CTNND2, CUBN, CUL9, DCC, DCDC1, DCHS1, DCHS2, DCLK1, DIDO1, DLC1, DMD, DMXL1, DNAH1, DNAH10, DNAH11, DNAH17, DNAH2, DNAH3, DNAH5, DNAH7, DNAH8, DNAH9, DOCK10, DOCK2, DOCK3, DOCK4, DSCAM, DSCAML1, DSEL, DSP, DST, DYNC1H1, DYNC2H1, DYSF, EDNRB, EIF5B, EP400, EPB41L3, EPG5, EPHA2, EPHA3, EPHA5, EPHA6, ERBB3, ERBB4, ERICH3, EVC, EVC2, F8, FAM135B, FAT1, FAT2, FAT3, FAT4, FBN1, FBN2, FBN3, FBXW7, FCGBP, FER1L6, FHOD3, FLG, FLG2, FLNC, FLRT2, FMN2, FRAS1, FREM2, FRY, FSIP2, GLI3, GNAS, GOLGB1, GPR158, GPR179, GREB1, GRM1, GRM5, GTF3C1, HCN1, HDLBP, HECTD4, HECW1, HERC1, HERC2, HIVEP2, HIVEP3, HMCN1, HRNR, HSPG2, HTT, HUWE1, HYDIN, ICE1, IGSF10, ITPR1, ITPR2, ITPR3, JARID2, KALRN, KAT6A, KCNB2, KCNMA1, KIF2B, KMT2A, KMT2B, KMT2C, KMT2D, KRAS, LAMA1, LAMA2, LAMA5, LARP4B, LRP1, LRP12, LRP1B, LRP2, LRRC7, LRRK2, LYST, MACF1, MAGEC1, MAP2, MDN1, MED12L, MGA, MIA3, MKI67, MUC16, MUC17, MUC4, MUC5B, MUC6, MXRA5, MYCBP2, MYH10, MYH2, MYH7, MYH9, MYO15A, MYO16, MYO3A, MYOM2, NALCN, NAV3, NBEA, NBEAL2, NCKAP5, NCOR2, NEB, NEXMIF, NF1, NFASC, NIPBL, NLGN4X, NOS1, NPAP1, NRXN1, NRXN2, NRXN3, NUMA1, OBSCN, PAPPA, PAPPA2, PCDH10, PCDH11X, PCDH15, PCDH17, PCDH18, PCDH19, PCDH20, PCDH9, PCDHA11, PCDHA12, PCDHA8, PCDHGA12, PCLO, PCNT, PDZD2, PEG3, PIK3CA, PKD1, PKHD1, PKHD1L1, PLEC, PLXNA1, PLXNA4, POLQ, PREX2, PRKDC, PRUNE2, PTEN, PTPRD, PTPRM, PTPRS, PTPRT, PTPRZ1, PXDN, PXDNL, PZP, RANBP2, RELN, REV3L, RGS12, RIF1, RIMS1, RIMS2, RNF213, RNF43, ROBO1, ROBO2, RP1, RP1L1, RPL22, RYR1, RYR2, RYR3, SACS, SALL1, SAMD9L, SCN10A, SCN11A, SCN1A, SCN2A, SCN3A, SCN5A, SCN9A, SDK1, SETBP1, SI, SIPA1L1, SIPA1L2, SLC3A2, SLCO5A1, SLIT2, SLITRK1, SLITRK2, SLITRK5, SMAD4, SORCS1, SORL1, SPECC1, SPEF2, SPEG, SPEN, SPTA1, SRCAP, SRRM2, STAB1, STAB2, SULF1, SVEP1, SYNE1, SYNE2, TAF1L, TCHH, TDRD6, TECTA, TENM1, TENM3, TENM4, TG, THSD7B, TIAM1, TLN2, TMEM132D, TNN, TNXB, TP53, TRIO, TRIOBP, TRPA1, TRPS1, TRRAP, TTN, TUBGCP6, UBR4, UBR5, UNC13C, UNC79, USH2A, USP34, UTRN, VCAN, VPS13A, VPS13B, VPS13C, VPS13D, VWF, WDFY3, XIRP2, XYLT2, ZAN, ZBTB20, ZC3H13, ZDBF2, ZFHX3, ZFHX4, ZNF208, ZNF236, ZNF292, ZNF462, ZNF521, ZNF536, ZNF804B, ZNF831

Column: jitc-2021-002467supp001.xlsx-S9-Unnamed_8
Genes (1349): AARS2, ABCA10, ABCA13, ABCA3, ABCA4, ABCB4, ABCB6, ABCC1, ABCC11, ABCC4, ABCC5, ABCC8, ABCC9, ABCD4, ABCF3, ABCG1, ABL1, ABL2, ABLIM2, ABR, ACAP2, ACE, ACKR5, ACOT11, ACOT8, ACOXL, ACTA1, ACTB, ACTN4, ACTR1A, ACVR1C, ACVR2A, ADA2, ADAM11, ADAMTS10, ADAMTS13, ADAMTS19, ADAMTS4, ADARB2, ADCY7, ADCY8, ADD2, ADD3, ADGRA1, ADGRB1, ADGRD1, ADGRE1, ADGRE5, ADGRG4, ADGRV1, ADNP, ADNP2, ADRA2B, ADRB1, ADRB2, ADRB3, ADSS2, AFAP1, AFDN, AFF3, AFF4, AGAP1, AGAP5, AGAP6, AGMAT, AGO2, AGRN, AHCTF1, AHCYL1, AHDC1, AHI1, AHNAK2, AJUBA, AK5, AK9, AKAP11, AKAP14, AKAP17A, AKAP4, AKAP9, AKNA, ALAS1, ALDH18A1, ALDH1L1, ALDH8A1, ALDOC, ALG12, ALG6, ALKBH1, ALPG, ALPK1, ALPK2, ALPK3, ALX1, AMHR2, ANK1, ANK2, ANK3, ANKH, ANKHD1-EIF4EBP3, ANKIB1, ANKLE1, ANKLE2, ANKMY1, ANKRD11, ANKRD26, ANKRD40, ANKRD50, ANKRD7, ANKS6, AOC2, AOC3, AP3B1, AP3D1, AP3M2, AP4E1, AP5B1, APLNR, APOBEC1, APOBEC3B, AQP3, ARAF, ARAP1, ARAP2, ARFGAP2, ARFGAP3, ARFGEF1, ARFGEF2, ARHGAP22, ARHGAP27, ARHGAP32, ARHGAP33, ARHGAP36, ARHGAP45, ARHGAP5, ARHGEF1, ARHGEF10, ARHGEF10L, ARHGEF11, ARHGEF15, ARHGEF16, ARHGEF17, ARHGEF19, ARHGEF40, ARID1A, ARID1B, ARID5B, ARMH4, ARNT2, ARRDC1, ARSK, ASAP2, ASAP3, ASB10, ASB14, ASCC2, ASCC3, ASH1L, ASMTL, ASS1, ASTE1, ASXL1, ATAD2B, ATF7IP2, ATG2A, ATG4A, ATG9B, ATM, ATN1, ATOSA, ATP1A4, ATP2A1, ATP4A, ATP6V0A1, ATP6V0B, ATP7A, ATP7B, ATP8B1, ATP8B3, ATP8B4, ATP9A, ATR, ATRIP, ATRX, ATXN2L, ATXN7, AVPR1A, AXL, AZIN2, B2M, B3GALT1, B3GNT3, B3GNT5, B3GNT6, B4GAT1, BAHD1, BARD1, BAZ2B, BBS5, BBX, BCHE, BCL11B, BCL2, BCL2L13, BCL3, BCOR, BCORL1, BCR, BEGAIN, BFAR, BHLHE22, BICD1, BICRA, BIN3, BIRC6, BIVM-ERCC5, BLTP1, BLTP2, BMP2K, BMP7, BMPER, BMPR2, BOC, BPGM, BPIFB4, BRD2, BRD4, BRSK2, BRWD1, BRWD3, BSCL2, BSN, BTAF1, BTBD7, BTK, BTN2A1, BTN3A1, BTNL8, BTRC, BZW1, C10orf88, C10orf90, C18orf54, C1QA, C1QL1, C1QTNF1, C2orf42, C5, C5orf34, CA14, CACNA1B, CACNA1C, CACNA1D, CACNA1I, CACNA1S, CACTIN, CADPS2, CAMK1D, CAMSAP1, CAMSAP2, CAMSAP3, CAMTA2, CARD11, CASD1, CASP10, CASP8, CASZ1, CC2D2A, CCAR2, CCDC102B, CCDC136, CCDC144A, CCDC178, CCDC183, CCDC7, CCDC88A, CCM2L, CD109, CD58, CD5L, CD86, CDAN1, CDH24, CDH3, CDH6, CDH8, CDH9, CDHR1, CDHR2, CDS1, CEBPZ, CEL, CELSR1, CELSR3, CEMIP2, CENPT, CEP170B, CEP192, CEP20, CEP55, CEP83, CEP85L, CEP95, CFAP46, CFAP65, CFAP69, CHD4, CHD6, CHD7, CHDH, CHFR, CHLSN, CHRNA2, CHST2, CHST8, CIC, CIMIP2B, CIMIP2C, CIZ1, CLCN3, CLCN4, CLCN6, CLDN10, CLDN9, CLIC5, CLN3, CLRN1, CNGB3, CNKSR1, CNNM1, CNNM2, CNOT2, CNTLN, CNTN6, COBL, COL28A1, COL6A6, COL7A1, COPA, COPB1, COQ8A, CORIN, CPSF1, CPSF2, CPZ, CR1, CRACDL, CRAT, CREBBP, CRIM1, CRTC1, CRYBG2, CRYBG3, CSPG4, CSTPP1, CTCF, CTNNA2, CTTN, CUBN, CUL1, CUL7, CUX1, CWF19L2, CYBRD1, CYC1, CYP17A1, CYP2D7, DAGLB, DALRD3, DBN1, DCAF11, DCAF5, DCST2, DDC, DDHD1, DDX39B, DELE1, DENND1C, DENND2A, DENND2C, DENND3, DENND4B, DENND5A, DEPDC5, DGKK, DHX16, DHX34, DHX38, DHX9, DIO2, DIP2C, DIS3L, DIS3L2, DISP1, DISP3, DLG3, DLX5, DMAP1, DMD, DNAAF1, DNAAF11, DNAH1, DNAH10, DNAH11, DNAH14, DNAJA3, DNAJC1, DNAJC10, DNAJC14, DNAJC5B, DNMT3L, DOCK1, DOCK2, DOCK3, DOCK8, DPEP1, DPP4, DPP9, DRC3, DRD3, DSP, DTX2, DUSP10, DVL1, DYNC1H1, DYRK2, E2F8, EBF3, ECPAS, EDEM3, EDRF1, EEFSEC, EFCAB6, EFEMP2, EFHC1, EFR3A, EFS, EGF, EHD2, EHMT2, EIF4G2, EIF5B, ELAVL1, ELL2, ELOA, ELP1, ENPEP, ENTPD7, ENTPD8, EP300, EP400, EPAS1, EPHA1, EPM2AIP1, EPS8L2, EPX, ERBIN, ERC2, ERCC6, ERCC6L, ERF, ERGIC3, ESPNL, ESRP2, EVC2, EVX2, EWSR1, EXOC7, EZHIP, FAAP24, FAM111B, FAM120B, FAM171B, FAM194C, FAM50B, FAM81B, FANCA, FAR2, FARP1, FASTKD1, FASTKD3, FBH1, FBN3, FBXL7, FBXO11, FBXO21, FBXO31, FBXO32, FBXO38, FBXO41, FBXO43, FCGBP, FCHSD2, FCSK, FDXR, FGFR1OP2, FGFR4, FHIP1B, FHIP2A, FHIP2B, FIBP, FKBP10, FKBP8, FLII, FLNA, FLNC, FLT3, FMNL3, FOCAD, FOXB1, FOXF1, FOXI1, FOXM1, FOXO4, FOXP1, FOXRED1, FRAS1, FREM1, FRMPD2, FRMPD3, FSCN3, FSTL4, FXR2, FYB1, GABBR1, GALNT2, GALR2, GARIN1B, GARRE1, GATA2, GCDH, GEMIN5, GEMIN6, GFOD2, GLB1L2, GLCE, GLDN, GLI2, GLI3, GLUD2, GLYR1, GNAT1, GNAZ, GNG12, GOLGA3, GPAT4, GPATCH8, GPR139, GPR4, GPR50, GPR6, GPR75-ASB3, GRIN2B, GRINA, GRK2, GRM5, GSDMC, GTF2E2, GTF3C1, GTF3C2, GTF3C4, GTF3C5, GUCY2C, HCN1, HCN2, HCRTR2, HDAC4, HDAC5, HDAC6, HDAC7, HDGFL2, HDLBP, HECTD4, HERC1, HERC2, HERC3, HEXB, HIPK4, HIVEP1, HIVEP2, HIVEP3, HK2, HLA-A, HLA-B, HNRNPCL2, HOOK2, HOXA2, HOXA9, HOXB1, HOXD4, HPS4, HPSE, HSPA12A, HSPG2, HTR5A, HTR6, HUNK, HUWE1, HYAL2, IBTK, ICE2, IFI44L, IFRD2, IFT122, IFT140, IFT172, IGFLR1, IGSF10, IL20RA, ILDR1, ILRUN, IMPG2, INCENP, INHBA, INHBB, INMT, INPP4A, INSM2, INSR, INTS8, IPO9, IQCH, IQCN, IQGAP1, IRAK1, IREB2, IRX1, IRX5, ITGA1, ITGA2B, ITGB4, ITIH5, ITPR2, ITPR3, ITPRIP, ITSN2, IVD, JAK3, JARID2, JKAMP, JMJD7-PLA2G4B, JPH3, JUP, KALRN, KANK4, KATNA1, KCNA1, KCNA6, KCNAB1, KCNB2, KCNC4, KCND1, KCNF1, KCNH1, KCNH3, KCNJ4, KCNK10, KCNU1, KCNV1, KCTD9, KDM6B, KDM7A, KIAA1549L, KIAA1755, KIF13A, KIF15, KIF19, KIF1B, KIF1C, KIFC3, KIRREL3, KLC2, KLF3, KLHL13, KLHL14, KLHL15, KLHL28, KLHL3, KLHL34, KLHL36, KMT2A, KMT2B, KMT2C, KMT2D, KMT2E, KRT13, KRT23, KRT33A, KRTAP10-9, KYNU, LAMA1, LAMB3, LAMB4, LARGE1, LARP4B, LARP7, LGI3, LGR5, LMF2, LNPK, LOXL2, LOXL4, LPO, LRP1, LRRC41, LRRC46, LRRC49, LRRC4B, LRRC7, LRRC8E, LRRK2, LRRN1, LRRN3, LRRN4, LRRTM1, LRSAM1, LTBP2, LTBP3, LTN1, LY6D, MACF1, MACO1, MAG, MAGI1, MAGI2, MAN2B2, MAP2K1, MAPK15, MAST3, MAU2, MBD6, MCOLN1, MDC1, MDN1, MECP2, MED12L, MED22, MED26, MEDAG, MEPCE, MGA, MIA3, MICU3, MIDEAS, MINDY4, MISO1, MITF, MKI67, MKRN3, MKS1, MLH3, MLXIP, MMEL1, MMP10, MMP3, MMS19, MOCOS, MON1B, MORC4, MOS, MOV10, MPRIP, MRAP, MRC2, MREG, MRPL10, MSH3, MST1, MTCL1, MTF2, MTMR3, MTMR9, MTOR, MTREX, MTSS2, MUC17, MUC4, MUC5B, MUC7, MVK, MXRA5, MYBL1, MYCN, MYH10, MYH11, MYH14, MYH6, MYO15A, MYO18A, MYO6, MYORG, NAA15, NAA16, NAA35, NADSYN1, NALF2, NAV2, NBAS, NCALD, NCKAP1, NCOA4, NCOA6, NCOA7, NDC1, NDOR1, NDRG1, NEB, NEDD9, NEFH, NEK8, NEU3, NEXMIF, NFASC, NFATC1, NFIC, NGF, NIPA2, NIPBL, NKRF, NLGN2, NLGN3, NLGN4X, NMRAL1, NMT2, NOL4, NOP56, NOSTRIN, NOTCH1, NOTCH4, NOXA1, NPBWR1, NPC1L1, NPHP1, NPHP3, NPNT, NR0B1, NR1H2, NR4A1, NR4A2, NRROS, NRXN3, NSD1, NSMF, NTRK1, NUP160, NUP93, NUP98, NYAP1, OBSCN, OCA2, ODR4, OGFRL1, OMP, ONECUT1, OR10G7, OR10Z1, OR2D3, OR51E2, OR52E6, OR52R1, OR5H14, OR8H1, OS9, PABPC1L, PALB2, PALM2AKAP2, PARD3B, PARD6B, PARP2, PASK, PAX6, PAX7, PBRM1, PCDH10, PCDH8, PCDH9, PCDHB3, PCDHGA10, PCK2, PCNT, PCNX1, PCNX3, PCNX4, PCSK5, PCYT1A, PDE4DIP, PDIA2, PDZD2, PEG3, PFKFB1, PGBD5, PHF2, PHF20, PHKG2, PHRF1, PHYKPL, PI4KA, PIAS1, PIGB, PIGG, PIK3AP1, PIK3CA, PIK3R6, PIP4K2C, PIP5K1C, PKD1, PKD1L2, PKN1, PKN2, PLAG1, PLD4, PLEC, PLEKHA5, PLEKHA6, PLEKHG1, PLEKHH1, PLEKHH3, PLEKHO1, PLOD3, PLXNA1, PLXNA3, PLXNA4, PLXNB1, PLXNC1, PMEPA1, PMPCA, PNPLA6, POGZ, POLD1, POLD2, POLG, POLN, POLQ, POLR1G, POLRMT, PORCN, POTEF, POU3F4, PPARD, PPARGC1B, PPP1R11, PPP1R26, PPP2R1A, PPP2R5B, PPP2R5C, PPP3CA, PPP4R3B, PPP5C, PPP6C, PPRC1, PPWD1, PRCC, PRDM14, PRDM5, PRKCG, PRKG2, PRMT1, PRMT2, PRMT8, PROS1, PRP4K, PRR30, PRRG3, PRSS21, PRUNE2, PSMC1, PSMD2, PTCH1, PTCHD1, PTEN, PTGFRN, PTGR3, PTOV1, PTPN13, PTPN2, PTPN23, PTPN7, PTPRG, PTPRM, PTPRN2, PTPRZ1, PTTG1IP, PTX4, PUM3, PWP1, PYGO2, PYROXD2, QKI, RAB11FIP2, RAB2B, RAB30, RAB5A, RABL6, RAI1, RAI2, RALGAPA2, RANBP2, RANBP3, RAP2C, RAPGEF6, RAPH1, RASAL1, RASAL2, RB1CC1, RBBP4, RBM10, RBM12B, RBSN, RCBTB2, RCC1, REL, RERE, RFC1, RFC3, RHBDF1, RHOT2, RIC3, RIF1, RIMKLA, RIOX1, RMDN1, RMP64, RNF123, RNF157, RNF19B, RNF213, RNF43, RNFT1, RNH1, ROCK1, ROS1, RPLP0, RPRD1A, RPSA, RRAGB, RRP8, RSPH1, RSPO3, RTN3, RTN4RL1, RUBCN, RUNDC3B, RUSC1, RUSF1, RXRA, RYR1, RYR2, RYR3, SACK1B, SACK1C, SAMD9, SAMD9L, SAP130, SARDH, SBNO1, SCAF1, SCAF4, SCARA5, SCN11A, SCN5A, SCRIB, SDK1, SEC16A, SEMA5A, SEMA6A, SENP3, SENP7, SEPTIN14, SERPINA11, SESN3, SETD2, SETD6, SEZ6, SFI1, SFPQ, SH3KBP1, SH3PXD2A, SH3PXD2B, SH3RF1, SHCBP1L, SHROOM3, SIK2, SIN3B, SIRAL2, SLA, SLC12A9, SLC14A2, SLC16A10, SLC22A12, SLC25A23, SLC25A45, SLC26A1, SLC2A1, SLC2A10, SLC2A7, SLC35A4, SLC35G3, SLC38A3, SLC3A2, SLC4A1, SLC4A4, SLC6A15, SLC6A3, SLC7A13, SLC7A14, SLC8A2, SLC8A3, SLCO6A1, SLIT3, SLITRK1, SLITRK5, SLTM, SMAD3, SMARCA1, SMARCA2, SMARCD2, SMC2, SMG6, SMPD3, SMPD4, SMU1, SMYD1, SMYD2, SNAI3, SNRPD3, SNX18, SNX29, SOAT1, SORCS2, SORL1, SOX3, SP140, SPAM1, SPART, SPATA16, SPECC1, SPEG, SPEM2, SPMIP8, SPOUT1, SPSB4, SPTBN1, SPTY2D1, SRPRA, SRRM1, SSTR5, SSX2IP, ST8SIA6, STAB1, STAT1, STK3, STRAP, STT3B, STX10, SUCO, SULT1A2, SUPT6H, SUSD2, SVIL, SYMPK, SYNE2, SYNRG, SYT17, SYT4, TAB2, TAB3, TADA2B, TAF1A, TAF2, TAF6L, TAP2, TBC1D2, TBC1D4, TBC1D5, TBCD, TBPL2, TBX4, TCEAL5, TCERG1, TCHH, TCP11L2, TDRD1, TDRD7, TECTA, TES, TGDS, THBS1, THBS2, THSD1, TICAM1, TIGD3, TJP3, TKTL2, TLE1, TLN1, TLR5, TLR6, TM7SF2, TMCC3, TMEFF2, TMEM109, TMEM161A, TMEM168, TMEM204, TMEM64, TMEM94, TMOD1, TMTC1, TNFSF11, TNPO2, TNRC6A, TNS1, TNS2, TNS3, TOP6BL, TP53BP1, TP53BP2, TPRG1, TRAPPC10, TRIM27, TRIM37, TRIM45, TRIM46, TRIO, TRIP6, TRPC5, TRPM1, TRPM2, TRPM3, TRPM6, TRPV1, TRRAP, TSC2, TSHZ2, TSPEAR, TSPYL2, TTC7A, TTLL3, TTLL4, TTPAL, TUBB3, TUBB4B, TUBB8, TUBGCP6, TULP2, TUT4, UAP1L1, UBA7, UBE4B, UBQLN3, UBR1, UGT2A3, UPF2, UPF3A, UPP2, UROS, USH2A, USP15, USP19, USP2, USP21, USP4, USP44, USP8, UTP14A, VASN, VCAN, VCPIP1, VILL, VPS13A, VPS13B, VPS13C, VPS13D, VPS18, VPS35, VXN, WAPL, WASHC5, WASL, WDFY3, WDFY4, WDR13, WDR47, WDR53, WDR55, WDR62, WDR7, WDR81, WDR88, WDTC1, WFIKKN2, WIZ, WNK1, WNK2, WRAP73, WSB1, WSB2, WWC3, XKRX, XPA, XYLT2, YLPM1, YY2, ZBTB11, ZBTB20, ZBTB21, ZBTB38, ZC3H12A, ZC3H18, ZC3H4, ZCCHC7, ZFHX3, ZFHX4, ZFP57, ZFYVE28, ZGPAT, ZMIZ1, ZMIZ2, ZMYND15, ZNF114, ZNF142, ZNF180, ZNF217, ZNF227, ZNF230, ZNF236, ZNF251, ZNF292, ZNF365, ZNF366, ZNF433, ZNF442, ZNF462, ZNF480, ZNF483, ZNF524, ZNF532, ZNF609, ZNF644, ZNF7, ZNF776, ZNRF3, ZNRF4, ZRANB1, ZRANB2, ZSWIM3, ZSWIM4, ZXDB, ZZEF1

Column: jitc-2021-002467supp001.xlsx-S14-Unnamed_1
Genes (510): AAK1, ABCA4, ABL1, ABLIM1, ABR, ACOT7, ACOX3, ACSL5, ACSL6, ACTN1, ACVRL1, ADAM12, ADAM33, ADAMTS2, ADAMTS9, ADGRD1, AGAP3, AHCYL2, ALPK1, ALS2CL, AMOTL1, AMZ1, ANGPT2, ANGPTL2, ANK2, ANKMY1, ANO2, ANTXR1, AP1S1, AP2A1, APEH, ARHGAP22, ARHGAP26, ARHGAP45, ARHGEF17, ARHGEF25, ARHGEF28, ARID1B, ARL4D, ARMC2, ASB10, ATP11A, BANP, BCL11A, BCL2L14, BHMT2, BID, BIK, BMP3, BRINP2, BST2, C10orf90, C19orf38, C1QC, C1QTNF2, C1QTNF4, C8orf58, CABCOCO1, CACNA1C, CACNA1D, CACNA2D3, CALCB, CAMK1G, CAMKK2, CAMSAP3, CAMTA1, CAPN14, CAPZB, CASP8, CASZ1, CCDC17, CCDC85C, CCDC88C, CDH11, CDH23, CDH8, CDKN1C, CDO1, CDRT4, CEACAM1, CEACAM4, CELF4, CFAP44, CHN2, CHST12, CHST13, CHST14, CIMAP2, CIMIP2B, CIT, CLIC1, CLIC5, CLIP3, CLXN, CMIP, CNMD, CNTN4, COL11A2, COL24A1, COL5A1, COL9A2, COMTD1, COQ8A, CORO7, COX7A1, CPNE2, CRACR2B, CRCP, CREB5, CRYL1, CSMD2, CSNK1G2, CSRP1, CTBP1, CTBP2, CTIF, CTNND2, CXCR1, CYTH1, DAB1, DCLK1, DCSTAMP, DDAH2, DEGS1, DENND1A, DENND2B, DGKD, DHRS3, DNAH17, DNAH9, DNAJC1, DNAJC6, DNHD1, DNM2, DNM3, DNMT3A, DOCK6, DUSP1, DUT, EDNRA, EEFSEC, EFHD2, EFS, EHD4, EIPR1, EMP3, EP400, EPAS1, EPHA1, EPHB1, EPN2, EPSTI1, ERC2, ERGIC1, ERICH1, EXOSC2, EXT1, EZR, F9, FABP6, FAM13C, FAM184B, FAM187B, FANCD2OS, FBN1, FBN2, FBRSL1, FBXL19, FBXL22, FBXL7, FBXO31, FBXO5, FBXW10, FEZ1, FGD1, FGF6, FHAD1, FHL1, FMN1, FNBP1, FRMD1, FSTL4, FYCO1, GBP4, GFI1, GFRA3, GLE1, GLIPR2, GMDS, GOLGA6A, GPBAR1, GPR142, GPR75, GRAMD4, GRAP2, GRIA1, GRK5, GTF2IRD1, GTF3C1, H3C6, HACL2, HAPLN4, HDAC4, HEXD, HLA-DPA1, HLA-DPB1, HLA-DRA, HLA-E, HMGA1, HOXA2, HOXA3, HS6ST1, HSH2D, IFFO1, IFT140, IFT43, INO80, INPP5A, INPP5D, INPP5F, INSYN1, IP6K2, IQSEC1, IRF1, ITGA6, ITGA9, ITK, JARID2, KALRN, KATNIP, KCNAB3, KCNH3, KCNIP4, KCNJ6, KCNMA1, KCNN2, KCNQ1, KDM4B, KIF13B, KIF6, KLHL18, KLHL26, KLHL29, KLHL33, KRTAP24-1, KY, LCP2, LDB2, LDLRAP1, LGALS9, LGI4, LHCGR, LINGO3, LNX1, LRBA, LRIT1, LRRFIP1, LRRN4CL, LRTM1, LSP1, LTB, LTBP3, LY75, MAD1L1, MAGI2, MAP7D1, MAPRE3, MARK2, MAST3, MB, MCC, MCF2L, MED12L, MFRP, MGAT3, MKNK2, MLC1, MLLT1, MNDA, MPO, MRPS18B, MRTFB, MSH5, MTCL2, MUSTN1, MXRA7, MYO1C, MYORG, NAV1, NAV2, NBEA, NCK2, NCOR2, NDUFS2, NECTIN4, NEDD4L, NEDD9, NEURL1, NEURL3, NFIX, NFKB1, NFYC, NGEF, NKAPL, NLRC5, NOCT, NR2E3, NRG2, NSD3, OAF, OASL, OBSCN, ODAD1, OGFOD3, PACS2, PAGR1, PALLD, PARP14, PAX7, PBX1, PC, PCDHGA4, PCNT, PCSK4, PCSK6, PCYT1A, PDLIM2, PDLIM4, PDZRN3, PFDN5, PHC2, PHF12, PHF21B, PHKG1, PIK3CG, PIP4K2A, PITPNM2, PLEC, PLEKHG1, PLEKHG3, PLEKHG7, PLP1, PLXNA4, POR, PPIF, PPP1R7, PRDM16, PRKAR1B, PRKCZ, PROSER2, PRPF40B, PRR14L, PRTN3, PSMB9, PTCRA, PTK6, PTPN6, PXN, R3HDM4, RAB42, RAB6B, RAD51B, RAP1GAP2, RAPGEF5, RASAL3, RBM19, RBPMS, RBPMS2, RFX1, RGMA, RMND5B, RNF121, RNF216, RNF39, RPTOR, RTKN, RUNX3, RUSC1, SBNO2, SCN5A, SERP2, SFI1, SGIP1, SGPP2, SH2B2, SH2D3C, SH3BP1, SH3PXD2A, SH3RF3, SHANK2, SHANK3, SHB, SHISAL1, SIL1, SKI, SLC25A2, SLC25A25, SLC26A9, SLC2A9, SLC36A2, SLC68A1, SLC6A2, SLC7A4, SLIT2, SLIT3, SLX9, SMG6, SMYD2, SNTG2, SNX20, SNX29, SNX33, SNX8, SOBP, SOD3, SORBS1, SORCS2, SOX10, SOX15, SP2, SPATS2L, SPEG, SPINT2, SPN, SPOCK1, SPSB1, SPSB4, SPTBN1, SPZ1, SSBP3, SSH1, STC2, STIM1, SUFU, SVIL, SYNE2, TAB1, TAFA5, TAP1, TBC1D1, TBCD, TBX4, TCAIM, TEC, TEKTL1, TGFB1I1, TGFBR1, THRA, TIGD3, TIMD4, TJP2, TLNRD1, TMEM51, TMEM62, TMEM92, TNFRSF10A, TNFRSF11B, TNIP3, TNK1, TNS2, TP53BP2, TPM1, TRAF3, TRAF3IP2, TRAPPC5, TRAPPC9, TRIM14, TRIM15, TRIM72, TRIO, TRRAP, TSLP, TTC22, TTF2, UBE2Z, UCN, ULK2, USP18, USP42, VAC14, VAMP8, VAV2, VGLL4, VPS13D, VSIG2, VWA7, VWC2, WBP1L, WDR20, WDR81, WDR88, WNT11, WSCD1, XAF1, XRN1, XXYLT1, XYLT1, YJEFN3, ZBP1, ZBTB38, ZC3H3, ZCCHC14, ZDHHC1, ZFHX3, ZFPM1, ZFYVE21, ZMIZ1, ZNF106, ZNF274, ZNF358
